Source: Rummagene, which extracts columns of genes from supplementary tables. Genes are given as human symbols even where the study used another organism, and not in the table's order.

Genes (8): PPIB, SUPT7L, TAF10, TAF2, TAF3, TAF5, TAF7, TAF8
Column: 41467_2019_9749_MOESM4_ESM.xlsx-Figure_1d-mRNA
Caption: PPIB and Rplp0 were used as unrelated control mRNAs. Source data provided as a **Source Data File**  Source Data

Genes (8): BRF1, BTAF1, PPIB, TAF1, TAF2, TAF7, TAF8, TBP
Column: 41467_2019_9749_MOESM4_ESM.xlsx-Figure_7b-mRNA
Caption: PPIB and Rplp0 were used as unrelated control mRNAs. Source data provided as a **Source Data File**  Source Data

Genes (6): BRF1, BTAF1, GAPDH, TAF1, TAF7, TBP
Column: 41467_2019_9749_MOESM4_ESM.xlsx-Figure_7e-mRNA
Caption: PPIB and Rplp0 were used as unrelated control mRNAs. Source data provided as a **Source Data File**  Source Data

Genes (9): ATXN7, ATXN7L3, CETN2, CETN3, ENY2, GAPDH, MCM3AP, TAF1, USP22
Column: 41467_2019_9749_MOESM4_ESM.xlsx-Figure_8b-mRNA
Caption: PPIB and Rplp0 were used as unrelated control mRNAs. Source data provided as a **Source Data File**  Source Data

Paper: PMC6465333
